Paper: PMC10655562
Gene lists read by software from the paper's tables and supplementary files (Rummagene). Names were converted to human gene symbols, whatever the organism studied; row order is not kept.

Column: pnas.2314225120.sd01.xlsx-Dataset_S1_patho_AG-gain_var-Pathogenic_AG-gain_Variants_in_HGMD
Caption: Dataset S01 (XLSX)  Click here for additional data file
Genes (218): PDE6B, ATP7B, EVC, ACADVL, CDC73, STAR, CYBB, EPCAM, PAH, PIGB, SLC19A3, TBCD, WDR35, PNP, ALDH3A2, TJP2, SOD1, ESCO2, F13A1, PGAP3, GNPTAB, DONSON, MCCC2, HPS5, ITGB2, TSC2, XPA, RPS6KA3, LAMB3, ATM, MAP3K7, COG5, COQ8A, TYR, SYNE1, PRRT2, AGA, COL6A1, IL2RG, PEX3, RAPSN, SHH, PDHA1, NF1, HBA2, NUP93, SLC39A14, FAS, PCCA, GRXCR1, STRC, USH2A, FIG4, FANCM, C8A, PKP1, SLC10A7, NIPBL, SLC25A20, LBR, SMPD4, BBS1, MRPS34, MTM1, SETD5, CLCN7, CTRC, GALNS, OFD1, KCNQ1, SPINK5, CHMP1A, CYP4V2, PUF60, MUTYH, VPS33B, LRP4, ADAMTS13, RAB3GAP1, MYO3A, ATP2A2, TMEM38B, ARCN1, TUBGCP6, APC, XPC, ASL, IDS, LRAT, MLC1, HIBCH, CPS1, ABCA1, DYSF, POLR3B, GLE1, TPP1, AR, PHEX, RASA1, ABCD1, SIL1, RBM8A, OCRL, CHRNE, ALDH18A1, ANK1, COL4A5, KMT2D, SLC25A3, PROP1, F5, BMPR2, PPOX, EXOSC3, RP2, HPRT1, ANKH, CAPN3, MLYCD, GLA, HEXA, ERBB3, IDUA, CHM, RPE65, VPS13B, PALB2, NDUFB7, FANCE, LEPR, GREB1L, GNPTG, SERPINC1, MED17, PTCH1, ENG, SERPINF1, KRIT1, PROS1, MEN1, SPG11, HBB, SLC2A1, COL6A2, GGCX, STAT1, MYBPC3, PDE6C, RB1, MTHFR, LIPC, BSCL2, SPTA1, ACAT1, BRCA2, LMNA, NUP133, TMPRSS3, FMR1, ADAM9, BTK, ITGA3, CYP21A2, ACADM, NF2, SMAD2, CDK5RAP2, L1CAM, CACNA1F, CUL3, SPAG1, AGL, MECP2, NTRK1, FBN2, ZAP70, BUB1B, ERCC3, PHF6, CEP290, DNMT3B, NKX2-1, MSH2, ANO10, CASK, IFT172, SUFU, EPHA2, CNGB3, MSX1, ABCA4, UNC13D, DBT, TCIRG1, COL5A1, CHD7, MLH1, MYH3, PEX7, SASS6, SYNGAP1, INPPL1, TAT, SLC5A2, PKD1, DMD, PLK4, PLS3, HPS1, ABCC8, FBN1, OPA1, WRN, HNRNPK, UBE3A, HEXB, BRCA1

Column: pnas.2314225120.sd04.xlsx-Dataset_S4_COSMIC-GENE
Caption: Dataset S04 (XLSX)  Click here for additional data file
Genes (99): POLD1, RARA, RB1, ATM, POLD3, PCM1, NUP98, ANXA1, SMC4, ANKLE2, CLTC, PSMD13, EWSR1, PSMB6, ANAPC5, DYNC1I2, GORASP1, TUBGCP4, SUN1, NUP188, ARID2, PPP2R2A, WIF1, SMC1A, TOP2A, CDK4, SQSTM1, POLR3C, NUP88, NSD2, NFX1, PTEN, SSRP1, TGFB1, CDKN2A, GAR1, SIRT2, JAK1, STAG2, TP53, PSMD2, WEE2, PMS2, APC, SPTAN1, DDX10, EML4, NUP155, NF1, GTF2F1, NIPBL, SLC20A1, SMAD4, NUP93, PTK2, FANCD2, KMT2C, RUVBL1, ZBTB17, CLIP1, SUPT5H, MAX, NUDT21, TEX12, TUBA3C, DNA2, SYCP2, ETF1, CREBBP, CDKN2B, NUP160, CNTRL, PLCB2, PIK3R1, DAXX, EBF1, BAP1, VRK1, PSMD8, HSP90AB1, WEE1, CKAP5, VPS4A, PPP1R12A, CDC25B, ARID1A, PSME4, CASP8, SYCP1, PSMC3, CDK11B, DCTN1, FEZ1, AIFM3, CIITA, ERBB3, ZRSR2, TRAF7, KNL1
